Paper: PMC7720454
Source: Rummagene, which extracts columns of genes from supplementary tables. Genes are given as human symbols even where the study used another organism, and not in the table's order.

Column: 13045_2020_1009_MOESM1_ESM.docx-0-Nane
Caption: to the manufacturer's protocol. The target siRNA sequences used are listed in Additional file **1**  Additional file 1: Table S1. Information on siRNA sequences and primer sequences
Genes (5): GAPDH ITGAV ITGB1 ITGB3 SPP1
